Paper: PMC6008300
Gene lists read by software from the paper's tables and supplementary files (Rummagene). Names were converted to human gene symbols, whatever the organism studied; row order is not kept.

Column: 41467_2018_4779_MOESM3_ESM.xlsx-Sheet1-gene_symbol
Caption: Although NS**1**  Supplementary Data 1
Genes (2380): MYO1B ARHGAP44 BACE2 EPB41L1 PRORP DNAJC10 ABCA8 RNF146 USP35 DLST MSH6 DNMT3A NFX1 MELK ANXA1 RABEP1 CHD1L PEA15 DMAP1 AP1S3 ZNF678 SLC3A2 CAPN1 HIPK3 PABPC4 COL11A1 SH3D19 CDCA2 PRKAR1A BAIAP2 PGS1 ZFYVE21 TMEM87B SHTN1 TTC7B ACOT13 ASAP2 COPA ANO6 ZFAND4 NDUFV3 DMTN PRDM2 PRKACB MADD STAT5A TBC1D13 SENP1 RNF135 TFPI FKBP14 GAB1 LRR1 RARB TP53BP2 CDK8 RELCH PRCC DIABLO NUP214 NUDT7 AP4M1 RFX3 SPINT2 ILF3 AGFG1 GUF1 PRPF38B ZFYVE16 NTRK3 CYFIP1 RPP38 PKD1 RPAP2 CCDC18 RRAGB AGAP1 FLNA TFE3 TIMM9 GIPC1 PIGV MGRN1 DCAF17 PDLIM5 ADGRG2 GCC2 DDX46 PRR5 ZFAND6 ZNF233 SS18L1 RNF8 EIF2AK4 NUDT13 ANK1 CTNND1 RCL1 TRMT11 ADSL PARP14 TPD52L1 GSE1 CRELD2 PLAT CTIF UBP1 SMPD4 CSNK1G3 SLC25A17 SHF CNOT10 SND1 OSBPL3 PLCH1 LRRFIP1 COPZ1 FBXO38 PTPN13 PAICS MCU PRDX1 ATG9A AURKA DST ZFAND3 TXNDC15 VEGFA NAAA WDR20 ATF2 PRCP DDX19B INTS10 LETMD1 RASA1 MPZL1 SNAP25 TOM1L1 CCNL1 PFKP NCOA4 ANXA11 BMAL2 CCT6A VEGFB PCNT BAGE5 NLGN3 CLASP1 FMNL3 MTARC1 PDE4B SGCD TCF7L2 WNK1 MTMR9 PLD3 RABGAP1 SCLY TDP1 PPP2R2D PARP6 ZNF195 FBXL20 RBMS3 SEC13 PIP5K1A C2CD5 SMYD2 TCF12 ZDHHC9 PPP5C TMEM222 MIEF1 C1QTNF1 FBXO36 ZCCHC17 ANKHD1-EIF4EBP3 ARHGEF28 CDK5RAP2 SLK LMNA PFKFB3 PGM5 IDH3A PEX11A DDAH2 PRRG1 NPTN MLLT10 RNFT1 HDAC7 MAPT RBM5 TBPL1 SLC9A5 GPBP1 OSCP1 KITLG UBA5 DNAJC25 BUD23 AGFG2 CALD1 TGFBR1 ALCAM EPB41 CDKN2AIP APH1B SKIL ARNT SMARCA1 TRIO FOXP1 OGT CPNE1 SIN3A SUCO TAF1B THBS3 AKAP13 CLEC16A SET LCORL ARPC2 UBR3 SNRPA1 SEH1L NAB2 PMAIP1 DCLRE1B SLC66A1 SELENOW AKR1A1 TTC8 CASK BOD1L1 CLTB CHEK2 KLF10 SARNP ANKRD13C ASCC2 EZH2 UBE2K SAP30BP KRAS STAT3 CHD3 PITPNB PRDM1 STEAP3 CASD1 VPS50 ZDHHC13 ITGB6 MTR GALK2 ENTR1 SRSF7 RPS24 YWHAH DPYD U2AF1 CAMK2G SDCCAG8 USP54 RIC8B ODR4 TBC1D15 GALNT10 RNF167 AACS PSMA4 TSPAN4 PIDD1 WDR70 RNPS1 VLDLR TMEM183A PGAP2 DGKD ANAPC16 NFAT5 RIPK2 TPST1 OGG1 MTX2 MEN1 SCFD1 NFIB ZNF346 TIAM1 GIT2 AHI1 ITCH STK32B IVNS1ABP PACSIN2 KLHDC10 ARID4A WDR26 ST6GALNAC6 CWC27 PRUNE1 FBXO22 GNAS CDC45 DNMT3B TRAPPC9 MIER1 TULP3 MTMR14 TNFAIP2 UBE2E1 ZDHHC16 ARIH2 MTMR3 CACNB3 PTBP1 BRMS1 CABIN1 LSM14A PCK2 MFN2 DOCK9 WWP2 BLVRA FGFR3 LTO1 TFAM KDM6A YTHDF3 SCAMP1 MAP4 SORBS1 ARAP3 PDCD4 CKLF CEPT1 NUBPL AKAP9 GINS3 PNPLA6 CDC27 ARMCX3 SRCIN1 PDE8B RGS12 FNIP1 HM13 WIPI2 REST POLR2F SRP54 TBC1D1 PPIP5K1 MYL9 FPGS TCERG1 BCR NQO2 SMARCD1 TRAF6 SPP1 POLR2G CAST ELP2 UHMK1 BIN1 ST7 AGTRAP PALS1 BCAS1 TMEM245 EIF5 BNIP2 EFNA1 SLCO4A1 OBSCN HSPH1 KLC1 IFNAR2 MTRR MRS2 CEP43 PRPF18 FGFR1OP2 TMEM167A ZNF236 ARFGAP2 STRN3 NCOA7 COPS7A IMPDH2 NACA SRC NR1H3 PHKB DNAJC21 RBM10 SPATS2 KIF22 HSF1 CDKAL1 HHAT CSGALNACT1 ARMC8 UBAC1 FNTA SMARCE1 VSTM2L CYSTM1 KIF13B STXBP5 UTRN XPA NEK11 CUL4A RICTOR NEDD4 ITGB1 NOS1 ZDHHC5 KCTD17 ILF2 GLYR1 RAB9A TSR1 MIB1 SUMO1 CORO1C SLC25A44 DMXL2 PHTF2 ENTPD6 EIF3L MAP4K4 RBM47 WDR7 UQCRB SLC39A9 DDR1 CLN3 LMO1 PCED1A LTBP1 USPL1 XPNPEP1 RNF13 DNM1 DTL CCND3 GATD3 OGDH IKBKB DNAAF9 MTUS1 CCDC88A SNX11 SLC35A3 EP400 CCNT1 PIF1 TCEANC2 MYB RPGR CARS1 FYB1 DENND1A IQSEC2 STX3 MRPL13 TNRC6B MEMO1 KLHL24 EIF4G3 RAD51D FGFR2 DDX39A RCN2 CCDC136 EED FLNB U2SURP SETD2 ITGB4 RAB36 CPA4 EWSR1 IFT122 APMAP MYO6 RNF38 KCNAB2 TOM1L2 IGF2BP2 GGCT G3BP1 ARHGEF10L UBXN2A NDRG1 DAZAP1 NUP98 PPP2R5B PTPN12 TNIK ARRDC1 USP6 ATP11B LPGAT1 RNF34 MUC1 UBE2F CPEB2 PAX6 RBFOX3 EFCAB14 MOV10 SDHC EXOSC2 KCTD13 FKBP5 RARA UBE2V2 ZFYVE9 SPIDR AP4E1 GAPVD1 KAT7 VPS29 DTX2 FOXK2 ROBO1 MET BRCA1 SLC7A6 LRP8 TCEA1 ATP2B4 CRCP G6PC3 SETD5 SH3KBP1 DYRK1A YPEL5 EVL CARM1 RBM41 BAX RGS3 BROX ZNF548 LRRIQ1 IL6ST ABR HNRNPC EXOG CD55 BTRC DCAF8 FBXO9 KIF1B HEATR3 BTBD10 IFT38 EYA4 CDC7 PRMT2 GSN TMED3 PDGFA CDCA7L IGFBP1 MORF4L1 PRKD2 MTHFD1 ADGRG1 ARHGEF11 TMC6 SPNS1 BANP CCDC50 FBXW2 RALGPS1 CERT1 FNBP1 SUOX DOT1L CAMKK2 AGBL2 ZMYND8 SESTD1 CNOT4 ANKRD12 GSK3B SYNJ1 LAMTOR2 SLC39A11 CDYL PCSK7 DIS3L2 VIM APH1A CASP7 GRIN2D FBXO25 RFC2 SLC19A2 LYPLAL1 ZWILCH EIF4B MLF1 KIRREL3 CASP8 TIA1 RAB11FIP1 MXI1 NAA60 CSAG1 TBC1D25 FAM168A INF2 ATP1B3 PLOD2 MAP1B UBXN6 SIRT1 ZDHHC8 HMGA1 NDEL1 RALGAPB TENT2 RLIG1 FAM120B KIF15 NHSL1 BID TNFSF12-TNFSF13 SCYL2 EPB41L2 SH2D4A BCLAF1 TGDS MICB PRPF3 ADAR ITPRID2 BNIP1 CDKN1A NKAIN4 MLH1 KIAA1958 TTC17 POLB ARFGAP1 ZC3H18 SLC12A6 DYM BAZ1A PLEKHA8 DEPDC5 SCRIB MAP3K4 MRPS18A ALPK1 ZNF544 IRAK1 HNRNPDL GUSB PSMD12 TOP1 ZNF655 MTHFD2 GALNT13 PLCB4 CDC14A AMBRA1 ZMYND11 IGF2BP3 TEDC1 GOPC ENAH SMOX PCLO CAMLG SMARCA2 IFT43 C5orf22 OSGEPL1 TRA2A SCCPDH PGPEP1 ALG3 PCYT2 PITX2 ITSN2 UROD C9orf85 PPP4R2 UBAP1 HNRNPR USP37 NCOA6 UFD1 E2F6 FMNL1 ZNF273 UGGT1 DOCK4 KIF13A MLX ZNF567 PHLDB1 XPO4 FHL1 ILK CHCHD7 RNPEP SERPINH1 R3HCC1L FOXRED1 APP MYCBP2 NT5DC1 VAPA KIFAP3 NKTR ERBB2 GIT1 SMAD2 MFF SMURF1 PDIA5 AMY2B NQO1 TRMT13 SPPL2A FBXO28 NFATC3 HELLS POLR3E POLDIP3 ARHGAP12 TAB2 PUF60 ARHGEF10 SF1 NCOA5 EHMT2 SRSF6 FKTN PAN3 ZFP64 NF2 LCMT1 ERC1 ZFY MALT1 VTI1B NME1-NME2 SLC37A3 BNC2 CYBRD1 TRMT2B EPHA5 ZBTB1 PRRC2B SLMAP MAST2 ASB8 SRGAP3 TGFB2 MAPK9 GPN1 YBX3 ARID4B ERCC2 NCK2 THRA SNX14 KANK1 LMO7 OXR1 RANBP17 CEP170B SLC6A6 NRP2 RNF115 PPP4C ZNF263 RAB2A ANK3 ITPR1 SOD1 MSL1 NT5C2 MACROH2A1 TPM3 EHMT1 GRIP1 ADAM9 EVI5L TSC2 MED14 IFT52 MGST2 DDX3X NUP58 ZNG1B CASP10 AXL MPDZ SETD3 ZNF326 HMGN3 ERCC3 WT1 TYW3 DCTN1 EEFSEC AGO3 ARFIP2 ERAL1 RSRC1 PDXK ASXL1 PRR5L PTPRM PAK1 USP53 PRKAG1 LAS1L ZKSCAN5 ANO5 STK35 ATP11C NSD2 PSMD13 TXNDC11 PAM TM9SF4 HNF4A NUMB SRSF3 INSR HECW1 MCTP1 ARHGEF1 SERP1 TSR2 ABCC4 GLRX2 DMWD BCL11B GYG1 MLLT6 PSAT1 PFKM RB1 IKBKG TMEM62 CLMN CAPZB ZMIZ1 LIN7A MTCL1 NEXN SLC25A33 SNRNP70 REEP4 RBM26 SMG7 UNC13B MED15 CHEK1 NCAPD2 GSTM4 THRAP3 NHLRC3 BLZF1 OSBPL8 RAC1 CMPK1 LASP1 ARHGEF12 DOCK7 INIP PPHLN1 TMEM126B SGCE USP42 NFATC1 HOMER3 RBM18 ZNF331 PPP2R5C BCL2L13 STX2 PDGFC EPN2 BCAP29 MATR3 SUN1 PEX26 SYNE2 KLF6 PRRC2C CLK4 ADARB1 MAZ SOAT1 TAF4B NRF1 TACC1 RAP1GDS1 NAA25 PEX5 NOMO2 MRE11 CSNK2A1 CCDC126 ABLIM1 UBR4 NRG4 SOCS7 RNF114 PCGF2 CDK7 TADA2A TMEM54 PDK1 GATD1 WAC TMEM14B UBE2L3 POLH FANCG TERF1 EMC10 SUMF2 FSTL4 RFC5 AP2S1 CEP97 ARSK EXOSC1 WEE1 GOLIM4 PPP1R12A RAB5A NIN MSH2 PIGC CCM2 CREM SPECC1 NEDD4L FANCE BACC1 CNKSR2 EIF3K S100A4 EIF4H YY1AP1 MAGED1 GLCE TATDN1 CLASRP FAM111B OSTF1 SNCA UHRF2 NAV1 CAV2 POM121 NAP1L4 DBN1 ARRB2 DCBLD2 PRMT5 PCNX4 NBPF10 DMXL1 SMNDC1 IPO4 SETDB2 CADM1 CAMTA1 NASP ZMIZ2 DIAPH3 RNF216 PSMC5 SYNCRIP ARID2 RGS20 ARFIP1 RAD50 TFG NAP1L1 BBX TRIP10 NR5A2 NBPF12 FEZ2 ZNF549 MAST4 SMARCA4 DNAJC7 TTLL5 SSBP3 NONO MBNL2 NFIA HSD17B4 MITF AXIN1 FAM13A TIAL1 POU2F1 CCAR1 SNX5 HAUS4 AP2A1 DMTF1 PPP6R2 SUGCT MARK4 KMT5A CPQ CCNQ UTP14A BAG6 ACTN1 PTDSS2 APBA1 NCAPG2 DLG4 MBD1 MPRIP ABL2 MLST8 EHBP1 MTM1 ZBTB40 NUTF2 CIT TRAF3 SHOC2 CSDE1 NRDC RBBP4 CUX1 CHD2 SDCBP PPME1 OFD1 ESCO1 PBX1 CNBP TBC1D23 HNRNPUL1 KIF2A RBM3 ARV1 PCBP2 CYLD HAUS5 HIKESHI CHKA SMAD3 CHURC1 BCL6 DHDDS NUP107 IQCK PCNP KTN1 PCM1 VCL PPP2R5E ANKRD17 MACF1 MAP7D2 ECT2 ADD3 USP9Y CRLS1 IGFBP3 MDM2 BCOR ZNF384 TRIP4 CSNK1D ZNF274 PWWP2A PUM2 ITGB5 ANKRD13D TSEN2 LMO4 FAT1 TRERF1 ACLY PHF3 DISC1 ITGA3 MARK2 ZNF222 FRS2 SLC66A2 DHX35 SIPA1L2 FXR1 TBC1D31 NSMF LUC7L2 AFAP1L2 AOPEP AHCTF1 PRPF39 JMJD7-PLA2G4B ICMT KIF21B DPAGT1 SLCO5A1 UBQLN1 STAC RPAIN SAXO6 ATG10 ANKHD1 MRPS35 WBP1 IPO9 DYNLL1 DPF2 DPH3 CD44 CSNK1G2 PHF20L1 CYFIP2 CLCN3 MICOS10 EML4 TRIM38 MASTL NPNT FMNL2 RALY HMGA2 DAD1 NR2C2AP L3MBTL3 NSRP1 YLPM1 NMT1 PDLIM7 MSI2 ZNF511 ASNS DNAJC5 PRKCA NF1 VEZT EI24 HDAC3 PSME3 PLAA DSP NUP35 BBS1 SFT2D2 DRC8 MAP3K3 STARD13 HAT1 NRCAM CHRNA7 XPO6 MAP2K3 SLC49A4 ZRANB2 RNF170 AKAP8L CD47 SLC4A4 FNDC3A DAAM1 DOCK5 POLR3F IGF1R CDC16 MAP2K4 UBE2Q2 ING1 UFM1 IQSEC1 TOP6BL PILRB ADNP RAB4A BMAL1 CHN1 SORD AP2B1 DYSF SEC16A NEDD1 GTPBP10 NAPB CD302 ORC6 APAF1 PTPRA SPATA7 BORCS5 PPP3CB TRMT10B GRAMD1B KATNIP TLK2 MTHFD2L SRGAP2 CDADC1 JKAMP TMEM106C DDIT3 TUT7 CCNL2 BTN2A1 COA1 PHF14 TRRAP DIAPH1 ERBIN NEK6 MANBAL IL15 PKMYT1 VPS26A ELL TET2 EIF2A NADK2 MICAL2 COQ10B SNAPIN TIMM8B OPA1 NFYA DNAJC3 URI1 NAV2 G3BP2 MLLT3 LYRM1 AGTPBP1 ZBTB7B TMOD2 MARK3 SHROOM1 TEAD4 GDI2 NEO1 MECP2 LPP ASS1 IPO5 TMEM63B YBX1 HMG20A MTDH SSBP4 R3HDM1 CD59 NCOA2 PBRM1 PYCARD GREB1L WSB1 FMR1 PHF21A CLK3 MNMIP1 DMPK FZR1 TAX1BP1 ACADM DCUN1D4 ATP5F1C MYO5A MYO9A ADGRL2 CSNK1A1 ATXN2 PRKRIP1 BRWD3 ZSCAN9 RBM4 REEP6 SPATA13 NT5C3A TMEM87A FN1 ANXA3 STAG2 CDC42 SPIN1 MINPP1 FASTKD4 SEZ6L2 TFDP2 KLHL2 PMS1 VAMP7 SLC25A14 DLGAP4 RBFOX2 HNRNPF MAPKAPK2 APC SCG5 SLC25A36 TRAFD1 PRKAA1 SLTM CLTA DLG1 EIF4A2 CLCN6 ZBTB38 ZNF207 LGTN EYA2 EGFR ZNF169 WDR18 CLK2 ZMYM3 TRA2B FCHSD2 GPHN STXBP1 MRPL42 NBEA PITPNC1 HIPK1 SLC7A2 KCNMA1 CA12 ZMYM1 PSMA3 RNF19A USP8 PATZ1 PRMT1 CEP152 FOXN3 RPS18 ARL4A TAF15 HMGXB4 BEX3 TNS1 RABGAP1L STK33 DICER1 MAPK3 NDRG3 RIF1 DPY19L4 ALG13 BKGD AUP1 GABRB3 MYNN MTMR10 CCDC25 SP1 RAB22A AASDHPPT KIDINS220 TNFRSF19 S100PBP CTDP1 F3 CCAR2 CLTCL1 RETREG3 ACAD8 RTN4 CPSF6 BLTP3A MYLIP ANXA2 PON3 DDX50 ASPH SLC35A1 PTPN6 BRD4 CSPP1 RPS6KA1 ZNF684 EXT2 BRCC3 STK16 CTTN RNPC3 HLA-A HSF2 EIF4G1 SEMA4F ELMO2 EXD2 ACTR10 GK CD40 KNSTRN NDUFB2 RAD51C ZNF808 GAS2L3 PMS2 CAPN15 XRCC6 TP53INP1 TPD52 PICALM VCAN PIGT RPLP0 HIPK2 NOSTRIN TCP1 IRF3 RBBP6 KLHL5 LLGL2 MYO18A SLC30A5 CLIP1 AMOTL1 DDX42 ZNF821 ZNF280D ZNF283 ASAP1 PUM1 NR4A3 TRIM33 BCAS3 SMARCB1 NUMA1 DCLRE1C RAD17 NFIC LMAN2L PALLD EMSY SH2B1 DGUOK NUB1 MGME1 ACTB IL1RAP MDH1 ZBTB20 PDIA3 SYNE1 ENOX2 SDF4 SFI1 ATP6V1F VAV2 CALML4 PSMG4 TJP1 AKAP11 WHR1 HAUS2 MEAF6 DDB2 SYT1 UBTF CEP57 PXYLP1 HYCC2 NPRL3 SRPK2 RAB6A ETV1 LARP4B WDR59 KLHL7 TP63 ENOX1 EVI5 DGCR2 MKNK1 CAP1 UACA BZW2 TBL1X NBPF1 SCHIP1 PPM1A THYN1 LAMP2 DHX30 GTPBP3 PPP3CC ATRX CCT7 CLU SNRPB2 CTNNB1 RHOC UBE2L6 CAMTA2 NAE1 PDE4DIP RAD23A WDR46 STT3A BUB3 SKP2 CLK1 DIAPH2 RXRB HDHD2 HDX PLXNB2 PIKFYVE PEX2 GPI VWA5A OCEL1 QTRT2 ODF2 KNL1 DCAF6 KIF23 MCRS1 SLC25A25 DCAF1 MAGI1 CWF19L1 OCLN HNRNPU MAP7D1 PTP4A1 API5 RAPH1 PSMC1 SH3BGRL LRRC8B FBH1 TMEM161B WDR25 ACAD10 CRYZL1 TANC2 CAMK2D RWDD3 CASP6 LTBP4 FBXO16 BLOC1S6 CNPY3 TSC22D2 NUP88 SYNGAP1 DENND4C FSD1L RTN3 DHX33 ERLEC1 PGAM1 RPRD2 ZNF789 ATAD2B BPTF RPE ARHGAP4 CCNT2 CCNC CACNA1G MED24 IFT20 MAPKAP1 PRC1 COBL MRPL22 CFAP61 ARHGAP5 PIK3R1 FAM135A BCAT2 PALM IGHMBP2 CDK10 EYA3 FGGY SGSM2 ALKBH3 CSTF2 TACC2 ZYX NFKBIB ENDOV CAD SLC25A16 RGPD6 BICC1 ZC3H11A ZNF74 E2F5 ZFYVE19 TXNL4A PRKCD PXDN FBXO5 CAB39 IKBIP NDUFA3 KARS1 CUL2 H2AZ2 TTC7A RNF7 RHOT1 MYOF STXBP2 UBXN7 RBMX SHC1 VHL KIF21A FUBP3 TTBK2 TNRC6A MVP LSM14B USP33 BLM SELENOO KRABD4 MORF4L2 EDRF1 CAPRIN1 CNOT2 PLEKHM2 SLC2A8 ING4 DPP8 MAP3K8 ACIN1 SP100 LCLAT1 SSBP2 RNF185 ISCU MRPS11 PRRT1 HROB FAS TSEN15 PCSK6 UPF3B MBTD1 FBXW11 RBPMS GEMIN7 IDE PTPRF RNF121 MTMR1 ATP5IF1 CHPT1 SMN1 SH3BP4 MOB4 AFTPH PLEKHA5 ZNF451 ABI2 CDH1 SMC4 CNTROB GTPBP4 CHD4 WARS1 PRPSAP2 SMN2 TCF7 NEK1 THAP6 FUBP1 ZNF302 GNB2 CBX1 MMS19 OCIAD1 ITSN1 KPNA1 MVK USP10 HINFP ALDH3A2 FNBP4 PHF8 CNOT6 TFPT METTL15 AIFM1 KMT5B CHTF8 UMPS FAM76A PRPS2 MSI1 MAPK8 SCARB1 ABCA1 NRXN3 ALDOA FGFR1 TANK FAM76B BRSK2 NARF CDK12 DTNB PPIP5K2 ARHGAP17 GOLGA1 VDAC3 EXOC7 GLG1 NAA16 MICAL3 FBXW7 PMEPA1 TGFBI YTHDF2 DNMT1 RUFY3 KAT5 STK24 LDAF1 SPIRE1 ZNF221 TAF6 PPP1CA SUV39H2 SRSF5 ACSL3 ESYT2 DNTTIP1 ZFX MRRF VRK2 ZBTB35 PHKA1 ARHGEF7 ATG16L1 ZNF2 HNRNPD DBF4B NDRG2 RHBDD1 DCUN1D5 TJAP1 ZNF76 MAP3K7 BRD8 NCOA1 TBC1D9B NGLY1 SYNJ2 CRTC2 NDUFAF5 AKR1C1 SCAI SMC2 CCT4 TSLIG3C AHCYL1 AIG1 CRMP1 TLK1 LSM5 RAB3IL1 JMJD6 BRAP CHTOP PIGU ZNF687 SUPT20H LIAS DENND3 HNRNPH3 VPS37A TBC1D14 OS9 SEC24B DGLUCY HMBS USP21 SPECC1L MEF2A ADD1 ITGA6 TPCN2 MAPK7 AGTR1 EXT1 PHLDB2 BABAM2 TGFBR2 TRPC4AP SAMD4A SYTL2 TPD52L2 FOXO3 LARP1B RIPK1 RABGEF1 TFEB TBC1D4 TMPO CCDC82 KANSL3 PPFIBP1 RMDN2 BAZ2B MBNL1 ADGRG6 PPP4R3A LARP4 FAXC RPS6KB2 COX6C ANKMY2 SRRM2 ANK2 TRPC1 ANKRD42 UBR2 UPF3A PSEN1 LRRFIP2 MAPRE2 CNEP1R1 CCNY ATM RBM14 STX17 DZIP3 MDGA1 MSANTD2 SUGP2 MYLK NCOR2 CNNM2 LRRC28 ATP2B1 AKT2 MYOCD FOXM1 SIGMAR1 STARD3NL MOSMO SNX24 STK4 ACAD9 VTA1 RUNX1 PTPRK ZEB2 ICE2 AGBL5 XRN2 SEC11A LTAP1 SNX1 SAT1 AP1M1 QPCT ZNRF1 ELOVL1 APLF PROSER1 IL4R SREK1 YTHDC1 MDM4 DNAJC1 PRDX5 FOXJ3 TRIP12 SP140 ELP4 FBLN2 KAT6B MIA2 BRD1 CSNK1G1 DAP3 INVS MFAP3 DNAJC8 USB1 KMT2A MAT2A RAI14 NUCB2 BSG HDAC11 UBASH3B PRKDC TMEM168 CREBBP SZRD1 ZC3H14 TRIP11 HNRNPA2B1 PFDN5 SMAD6 NECAP2 EIF4ENIF1 HNRNPL OSBPL9 RSPRY1 RUSC1 TYW1 RREB1 KMT2C BRPF1 GSTM2 SNAP23 GFPT1 PHACTR2 RAPGEF2 MYEF2 RECK KDM1A CBS FER PLAUR HMMR ADAM15 ITGA5 RO60 LIN28B MCL1 TP53BP1 YWHAZ TRAF2 TPM2 STRADA SEMA6C OSBPL10 SAP30L SPATA20 LRTOMT ZNF638 LEPR CEP295 UBA3 DIS3 UCHL5 TGIF1 FLOT2 CCP110 KCNIP2 DNAJA3 TDG SPAG9 USP4 COBLL1 KMT2E SLC35B2 NOVA1 TMEM135 XPR1 KIAA1549 TFRC COPS7B RNF14 ATG4A CD46 USP15 BRD2 FUT8 POMT1 IP6K2 MRAP2 PTPRU MAP2K5 ACSL4 CDS2 RBM23 LITAF TTC1 SYNRG NVL GOLGA2 ARL13B ORMDL2 EOLA1 GTF3C5 SH3PXD2A WRNIP1 PDE4D ZNF507 SEC24C TJP2 ATAD1 CACNA1D TCF25 SMURF2 YAF2 TCTN1 DYNC1I2 FAM193A GOLGB1 ATP6V0A1 NAGS CASC3 GABPB1 TCF20 SFSWAP ZNF138 DPP9 PPM1B TUFT1 SNRPN RPS6KB1 STK25 ROBO3 DAB2 AP1G2 NRG1 REV3L PPP3CA ACSS2 CDA MSMO1 GCNT3 NECTIN4 GLE1 DOK1 HUWE1 UAP1 ALMS1 PTBP2 CMTM7 PSME4 PLEKHB2 ERI3 MTA3 UBE2I UBE2E2 HRAS PPP6R3 AKR1E2 NFYC ACOX1 WBP2 PHF20 HMOX2 CERS5 VPS45 EXOC1 SCMH1 R3HDM2 MBTPS2 ZCCHC2 ZZZ3 PRR13 FIS1 MED12L FBXL4 UBE3A AFF4 NFE2L2 ABL1 DNM1L LIN52 PSEN2 FANCC SAFB SP3 ANXA7 ANGEL2 ELMO3 STK39 RAD51B TEAD1 HERPUD1 IQCH RCOR3 MAPK14 PAPOLA NRSN2 VAPB TTC33 LIMK2 LIMCH1 ATN1 TXNRD1 RFFL ATAT1 SANBR BMP1 NFATC2 MCM2 PXN SUB1 CLSTN3 MTF2 GPR137 FAM120A SENP6 ATXN7L1 NDUFB5 ABCC1 BCL7A CBX5 P3H1 AAMDC DUSP10 ARID1B SNAP47 GRAMD2B SPATA6 LUC7L WIPF2 ZBTB43 GPS1 ZNHIT3 CLSTN1 XPC ATG7 CCDC43 RSRP1 ARID1A HAUS1 ASPM CDC25C CANT1 CLASP2 POLD3 QTMAN ZEB1 FIP1L1 SRSF11 HNRNPK CAND1 SIVA1 AZI2 ZFYVE27 SMARCC2 CCDC7 RSRC2 SOBP ITGAV CPEB4 DDX11 TNK2 UBAP2L INSIG1 PKN2 INPPL1 RBM25 ADGRE2 STK26 SAE1 SLC38A6 BICD1 USH1C DNLZ SPAST SNX25 AGL P2RY6 SYNJ2BP CNTRL PBX3 YWHAB TPP2 MYO9B GOLM2 GGCX DKK3 SUPT6H RHBDD2 THAP9 PAPOLG TUSC3 SLC25A26 TP53 SGK3 SEC31A PTK7 SRSF2 DOCK1 PTS ZNF532 RBM27 ATL2 IRF1 AGAP3 ARK2N IDNK ATP9B ZNF480 CREB1 FANCA RALGAPA1 ZDHHC20 SDR39U1 GNB1 ASPSCR1 PPP1R21 SLC35D2 SPTAN1 BTBD3 TERT MYO19 PLEKHA1 CNST HMBOX1 EIF4G2 DOCK10 ACACA ZMYM4 THOC5 INO80 CASP2 CDC42SE2 CDK13 FUS SS18 PPARD ATP2A2 TECR TBX3 CDC25A HNRNPH1 DCLK2 RAB3IP PI4KB SLC29A4 HIF1A ARHGAP21 KDM5C USP3 DZANK1 CEP250 MPHOSPH9 FIRRM CCDC144A ZKSCAN3 PKP4 ZC2HC1C MEIS2 DUSP15 ARF1 SREBF1 CEP120 PARD3 HDGF PPEF1 IDH2 ACER3 COQ5 NSD3 GIGYF2 CCDC66 AKR1C2 PSMF1 MAX HTRA2 SETDB1 WRN USP47 OGFOD1 CASP9 YAP1 SRSF10 ZBTB49 PKP2 CFL2 TFDP1 COL3A1 RBMS1 NIPSNAP2 SCP2 PALM2AKAP2 EEF1B2 ZDHHC4 GTF2I SWI5 DYNC2H1 AFDN ARHGAP10 SEC61A2 CASP3 ACTL6A PPARG TTC3 NCOR1 BCL2L1 CBFB KALRN JADE2 MED25 CALU GNPAT TOGARAM1 SCAF8 PPFIA1 HSP90AA1 RHBDL3 MTURN VPS39 ZNF146 MYH10 GOLGA4 ADAM23 CDC42BPA UQCRC2 RALGPS2 SHMT1 NBPF8 TSC1 MEIS1 PKM TYMS PXK GOLPH3L USP14 AKAP1 DNM2 SCAF4 IQCE DEDD2 ELK1 TPM1 THSD1 SWAP70 ZUP1 RAPGEF1 FGF5 TMEM219 TNFRSF1A PKN1 RPRD1B USF2 USO1 TAF1 MTA1 SMAP1 CNNM3 MIPOL1 SNRNP48 PLS3 NLGN4Y BRD3 CCSER2 CACNG6 SELENOI TBC1D22A MINK1

Column: 41467_2018_4779_MOESM4_ESM.xlsx-RT-PCR-Gene_name
Caption: A concentration of 1.5 µg input RNA was hybridized with excess 3**2**  Supplementary Data 2
Genes (28): INF2 GTF2I ASAP1 CARM1 IL15 NFAT5 TACC2 NASP CASP8 TJP1 MYOF MPRIP KMT5A SEC31A NUMB SMARCA1 HNRNPDL EIF2AK4 MARK2 NADK2 EFNA1 KMT2E GIT1 CKLF CTTN EPB41L1 DDR1 PEX5
